Source: Rummagene, which extracts columns of genes from supplementary tables. Genes are given as human symbols even where the study used another organism, and not in the table's order.

Genes (757): ABCA2, ADGRL3, NR4A3, ANXA2, ZBTB20, SEMA5A, TMEFF1, PDE10A, SIK3, PDE4D, RPS27A, CLDN11, PFKFB2, HSP90AA1, SPARCL1, PLLP, IFI44L, KAZN, CTSH, SHTN1, RHOBTB3, GALM, CABLES1, GCNT1, ZHX3, GHR, MT2A, FGF14, PLCE1, ERBB4, C6, RPS24, CD74, ZNF385B, TNIK, SLC24A2, KIF6, SHISA6, LRRTM3, MBD5, CCND2, PLCXD3, SV2C, SEPTIN7, RPL41, SLC44A1, MTURN, LHFPL6, LMTK1, ANO3, ATOSA, LPAR1, FOLH1, MAP7, SH3PXD2B, NCOA1, FNIP2, RGS7, SCD5, SLC5A3, MT3, PHLPP1, EMP1, PLD1, SQSTM1, DNM3, DNAH14, CTNNA1, S100B, GAD2, STXBP6, C10orf90, CHN1, LHCGR, SGK1, ENPP2, PKP4, CAP2, EVI2A, RPS28, SAMD3, CD22, MSI2, ANK3, PTGDS, CARNS1, SPMIP2, ANK2, SRCIN1, OSBPL6, FLRT2, PIP4K2A, FMNL2, PXK, SNTG1, PCDH7, ADCY5, SPOCK3, RTN3, GPR88, SRPX2, KCND2, PARD3, ABLIM1, BCKDHB, IQCJ-SCHIP1, SFRP4, NCAM1, SEC14L5, BCL11B, TSHZ2, ANXA1, HCRTR2, CHPT1, GPM6A, REV3L, KCNQ3, ARPP19, FRMPD4, AFF2, TPT1, TMEM144, UQCRB, YAP1, VMP1, MAP2, TENM2, MTUS2, RASAL2, LRP1B, FMN1, CD36, BIN1, CALM3, KIRREL3, PDZRN3, GAB1, SRGN, CACNA1E, CTNNA3, ZSWIM6, ANLN, ARHGEF3, SHROOM3, MAP4K5, B2M, NECAB1, COBL, RCAN2, TMSB10, PRR5L, OSBP2, MAG, ARFGEF3, HMGA2, PPP1R16B, CACNA1D, FAIM2, MRPS6, PLPPR1, RYR2, EPB41L2, MT-ND2, DSCAM, RPS23, DLG1, PDE4B, FA2H, CFLAR, CNTNAP4, NPY, RNF19A, FRYL, ZBTB16, STMN2, OLIG1, ELAPOR2, TENM1, DNAAF9, CD163, PPP1R1B, MT-ND4L, TPPP, STRN, RPL24, DLGAP2, TIMP3, FAM171A1, ANO4, HPCA, ZFYVE16, FAM107B, OPCML, SYNE2, ENOX1, MAGI2, OSBPL8, COBLL1, RAPGEF5, NTRK3, TF, RIMS2, DCLK1, FAU, RUFY3, LPL, MAL, IFI27, CLASP2, KCNMB4, DSCAML1, MAP4K4, FOSB, TTLL7, PTK2, PHACTR3, CALM2, NTN1, VPS13B, FSTL1, C1orf21, NCAM2, OPALIN, TRIO, FBXL16, LGR5, PRKD1, TMSB4X, MAN2A1, IMMP2L, CLU, MRC1, TAC1, MAP3K20, RTN4, PRDM1, RFX3, SLC35F3, FYN, SYNDIG1L, RPL26, OXR1, NRG1, AHCYL2, PTPRZ1, CNTN3, COL14A1, HAPLN2, ROBO2, NDRG1, AMER2, AGAP1, RBFOX1, PITPNC1, FIGN, OSBPL3, ADGRV1, ADD3, TRIM9, SST, FRMD4A, TNRC6A, CSRP2, KCTD8, CHSY3, ARHGAP24, CSMD1, CLMN, APBB2, ZFPM2, SGCD, SETBP1, SYNDIG1, KALRN, SPOCK1, OTUD7A, L3MBTL4, TMTC1, GLIS3, DOCK10, CNP, CACNA2D3, LRRC7, ARPP21, CACNA1A, CAMK4, GABRA2, DISP1, PIK3C3, NDRG2, ARAP2, COLEC12, PLEKHH1, DST, COXFA4, SPARC, WARS1, CAMK2B, SLC60A2, NRXN1, ATF3, PEG3, GNAI1, GABRB1, CNKSR2, NAV2, PLCL2, CORT, FRAS1, PRKCB, ZNF385D, CNTNAP2, FTH1, AK5, MSR1, CSMD3, DPYD, MYOF, LDB3, CDK14, PPP2R2C, RFFL, HS6ST3, AUTS2, INPP4B, MT-ND3, CREB5, CCDC85A, SH3GL3, DMD, CNR1, DGKI, DGKB, CNIH3, CHD9, LRRC4C, TTYH1, RFTN1, RPL28, RASD2, SLC40A1, CHL1, RORA, ATP2B2, ELN, ARFGEF1, PALM2AKAP2, FKBP5, EPHA6, AP1S2, APP, ST18, MKLN1, GABRB3, SLC38A11, FOXP1, AKAP6, MAP3K5, MBP, PTH2R, PEG10, TJP1, IL1RAPL1, MTMR7, ACSS3, ANKS1B, SMYD3, DDX24, ARHGAP42, TLE4, GPM6B, SCN2A, PTPRK, RTN1, NTRK2, CNDP1, CD44, CTXN1, RBPMS, QKI, ROBO1, SCN1A, BCAS1, DNAJC6, CERCAM, PELI1, LPGAT1, GPNMB, RPS18, RPL13, DPP10, NRGN, SSBP2, CACNA2D1, CCP110, TIAM1, MLIP, FHIT, PALLD, RPL32, SHOC1, TMEM200A, GALNT10, EFNA5, LARGE1, EPSTI1, CDH18, RGS6, NCDN, TSPAN8, ATP2B1, GRM7, CALY, CADM2, COL8A1, GNAL, JAZF1, PHYHIPL, SHROOM4, CTNND2, TPST1, PTPRG, GRIA4, KLHL4, RAB10, PTN, AGPAT4, NPNT, LRFN5, FAM13C, MT-ATP6, NSG2, CSNK1A1, SORCS3, CACNB4, PTCHD4, DLGAP1, NIBAN1, TNKS, KIAA1217, NRG3, GRM3, SOX5, ADARB2, RAB7A, MLPH, TMEM165, SNAP25, FRY, ABCC1, LANCL1, TMEM132C, MT-CO2, THY1, RPS15, PTPRD, FGF12, TMEM63A, HMGCS1, PLP1, NGEF, SLC1A3, DOCK4, ARL15, PTPRT, STRIP2, KCNH8, STAT2, TIPARP, SLC44A5, AEBP1, EEF1A2, NEDD4L, SGCZ, MAML2, PSAP, GASK1B, BACH2, GLRX, TMEM232, ERMN, BMP2K, NFAT5, RPS12, EEF1A1, SOX6, SGIP1, SYNJ2, APLP1, IQGAP2, PSD3, TMEFF2, SLIT2, CPLX2, GRID1, UGT8, GAS7, MT-ND4, TOX, SORCS1, MYRIP, NKAIN3, MARCHF1, MMD2, HS3ST5, TRIM59, PTMA, RALYL, SAMD12, ATP2A2, PHYHIP, DBNDD2, TTC28, PCSK1N, ST6GALNAC3, HS3ST3A1, PRUNE2, PTEN, HOMER1, MYRF, MOB3B, ATRNL1, ZNF536, FOXP2, SPON1, HECW2, RPS27, CLDND1, CNTN5, DCLK2, TRIM2, CCSER1, TUBB4A, SERINC1, GAPDH, FRZB, SLC14A2, VIM, KCNAB1, KCNQ5, PDE8A, KIAA0930, ELMO1, DCN, ADGRB3, GUCY1A2, NKTR, ATP8A1, ST8SIA3, DAAM2, GRIN1, FGF1, CAMK2D, AKAP13, DLG2, FILIP1L, MT-ND5, NALCN, CHIA, CKB, GPR37, MCTP1, LHFPL3, CNTN4, PPP1R14A, NKAIN2, FUT8, ARHGAP18, DDR2, LSAMP, ELAVL3, TPK1, PTPN5, ZBTB7C, GPR158, SLCO3A1, GRM5, MOG, CAMK2N1, PCDH9, PIK3R3, PHACTR1, SVIL, STK33, PIK3C2G, OGFRL1, SLCO1A2, HLA-A, RPS19, WWTR1, BICD1, ARHGAP22, CDH20, ANKUB1, PLCL1, NETO1, GABRA4, IDS, NAV3, FGFR2, GRID2, FUT9, ARHGAP21, KCTD16, FAT3, ZNF638, RNF220, DPYSL3, EDIL3, SP100, HHIP, IFI6, PEX5L, MT-CYB, SERINC5, GREB1L, EXOC4, MSH2, FRMD4B, NLGN1, EGFR, ALCAM, FAM124A, PPP3CA, RERGL, PCP4, BARD1, PCSK6, QDPR, CHD7, HLA-DRA, RPLP1, ATP8B1, RYBP, ETNPPL, SLC12A2, FOXG1, VIPR2, FSTL5, COL25A1, SLAIN1, ITGB4, NTM, RBM47, TRIM22, PTPRN2, LIMCH1, PDE5A, FTL, CPA6, CDH11, NRXN3, ECHDC2, SH3TC2, UNC5C, GPC6, GRIN2B, SLC4A4, LRPAP1, RPL39, ATP1B1, MEIS2, CHST11, PLCB1, SELENOW, PAM, GNG7, ADAMTSL1, SAT1, SLC2A3, ASAP1, RPL34, NBEA, UBE2E2, SIL1, SRSF7, FBXO32, RAP1GAP, EHBP1, MTUS1, TMTC2, SLN, ANO6, SLC1A2, KLHL32, RIMS1, UTRN, SEPTIN4, MT-CO3, SEMA4D, ACADSB, PIK3R1, RANBP3L, MT-CO1, LYST, ATP10B, TMEM132B, DOCK9, KCNK12, STXBP5L, NALF1, SYT1, GPC5, COL1A2, RND3, POLR2F, USP53, MOBP, MSRA, ZNF704, PDE1C, HIPK2, SHISA9, LRMDA, AGTPBP1, DDX5, C8orf34, IPCEF1, MYO1D, CALN1, ERBIN, EPHA3, COL4A5, KIF5C, DCC, DPP6, MACROD2, CTNNA2, CNTN1, RYR3, DENND2B, GSE1, GABRA3, CALM1, PLPP1, ZEB2, S100A6, PDZD2, MYT1L, NAMPT, PDLIM5, LPP, PENK, IFI44, DKK3, CCK, FOS, GNAO1, PI15, ASTN2, MT-ND1, ABI3BP, PPP1R9A, GRIA2, MARCKSL1, CST3, CNTN2
Column: mmc2.xlsx-ST1E-Table_S1_Single_Nuclei_RNA_Sequencing_Differentially_Expressed_Transcripts_Cluster_4_Related_to_Figures_1-6_Table_1

Genes (753): RAPGEF5, ITPR2, ATP2B2, SGK1, MAML2, ELAVL3, GREB1L, OXR1, TPST1, SOX5, AKAP6, DNER, SESN3, OSBPL6, ZNF385D, PTPRN2, GAS7, KALRN, ATOSA, SCN1A, KCNIP4, RTN1, ELMO1, NCDN, PREPL, PCDH9, APP, CACNA1C, GUCY1A2, TTLL7, NMNAT2, PTPRT, IMMP2L, ACSS3, DKK3, TBC1D5, DPP6, KCTD16, MMD2, ATRNL1, IFI44, GNG7, SQSTM1, EFNA5, HSP90AA1, PHYHIP, KCNH1, FRMPD4, GNAL, CAMK4, LGI1, PPP1R9A, LPGAT1, PDZD2, MAP2, INPP4B, GPC5, SHROOM4, FOXP1, PEX5L, EGR1, RNF150, ABCA2, ARFGEF1, CALM1, CALM2, GPR88, SPON1, GRM3, FOLH1, LRRTM3, MAMDC2, ZFYVE16, HLA-B, PSAP, DSCAML1, RBM6, GEM, GRM5, RFX3, RERG, AGAP1, SRCIN1, EXOC4, ZFPM2, SLC22A17, MAN1C1, QKI, MACROD2, PARD3, PPP1R14A, ZBTB16, LHFPL6, SORCS3, CFLAR, RASD2, AFF2, RERGL, TF, ANO4, RPS18, GCNT1, RARB, CERCAM, ABI3BP, MBD5, RBM47, MOB3B, OSBP2, DCLK1, PIP4K2A, LUZP2, TIPARP, SLC5A3, SGCZ, KCNMA1, PDE8A, NPY, PRDM1, CNTN3, RAD51B, SEPTIN4, VMP1, STRIP2, GPNMB, RGS7BP, ST8SIA3, SLC4A4, ATP2A2, DNAAF9, ASTN2, ATF3, IGFBP7, TRIM2, NFIA, CSMD1, DGKI, FSTL1, CLASP2, MRPS6, MT2A, PTPRD, GRIN2A, CNDP1, ZNF804B, PLCE1, PTPN5, BCL11B, COL14A1, RNF19A, NTRK2, CACNA1A, FOS, IFI44L, PTEN, YAP1, CACNA2D3, ZBTB7C, EVA1C, FLRT2, PTPRG, TPPP, MYOF, PRUNE2, ADD2, HSP90AB1, SELENOW, MSI2, RBFOX3, DPYD, CNTN5, SPTLC3, GAD2, SLIT2, TNKS, CAMK2B, PKP4, PDE4D, SNAP25, CDH8, CNTNAP4, SYNDIG1L, AUTS2, SLC14A2, NTRK3, MAP3K5, SHISA6, SLCO3A1, GALNT10, PCSK2, SDCCAG8, SYNE2, PEG3, CACNA1E, SLC12A2, PDE10A, GRIA2, JCAD, CNKSR2, NECAB1, SYNE1, SSBP2, TNIK, LPAR1, C1orf21, OTUD7A, ZBTB20, MT-ND5, TAC1, SPARCL1, CNP, ANLN, DISP1, FRAS1, MT-CO2, L3MBTL4, CHN1, EMP1, TSPAN7, GPR149, MBNL1, NPNT, FUT9, AGPAT4, PAM, AHCYL2, ZNF385B, GLRX, TIMP3, DPP10, CPLX2, IFI27, CNTN1, CDH18, RIMS1, MT-CYB, LGR5, STRN, LRMDA, TPT1, CALN1, RUFY3, EDIL3, SRRM3, EGFR, TXNIP, HMGCS1, SAMD3, SVIL, FRYL, DCN, ZMAT4, BCAS1, CDH12, FSTL5, SYT16, FYN, NGEF, SYP, ADAMTSL1, FHIT, THY1, CADM2, ADGRV1, GRIA4, CHPT1, SH3TC2, MAP4, SLC38A1, PLEKHH1, CALY, EEF1A1, ARPP19, DDX24, HLA-A, AKAP13, TSPAN8, KCNQ5, RAB7A, RHOBTB3, ATP1A1, CKB, PTN, VPS13B, TOX, FGF12, SLC35F3, PPP1R16B, PLD1, RPL32, FBXO32, SLC38A11, IGSF11, LHFPL3, FRY, PPP2R2C, GABRA2, PTPRK, PXK, RORA, MBP, XKR4, SETBP1, CSRP2, ARHGEF3, NRG1, MEF2A, MCTP1, IQCJ-SCHIP1, JAZF1, LPP, NXPH1, KCP, INPP5A, SIK3, MARCHF1, CACNA2D1, SPOCK1, OPCML, PRKCB, ASAP1, MT-ND4L, NIBAN1, HS3ST3A1, TTC28, RPS27A, MT3, PTPRZ1, PLXDC2, MTUS2, PLPP1, MSR1, SIL1, NETO1, CACNB2, CLU, DLG2, AK5, ANO6, FRZB, EPHA6, DCC, BIN1, DLG1, ZFAND3, FA2H, GRIN1, ADGRB3, SYT14, RCAN2, ANXA2, UNC5C, MTMR7, CDK14, KCND2, CHRM3, BICD1, FKBP5, GRM7, ANK3, ATP2B1, PDE4B, ARHGAP24, RPL34, NFAT5, SHISA9, CCK, FAT3, TRIO, GRID1, TLE4, SLN, CLMN, NSG2, SPIDR, THSD7A, GNAO1, RBPMS, CHSY3, FAM13A, DBNDD2, PITPNC1, PPP3CA, HIPK2, CTNNA1, SAT1, PHLPP1, CAMK1D, ADD3, ARPP21, APPL2, ELN, SLC24A3, PI15, ATP8A1, POLR2F, PAK5, SLC1A2, DOCK10, PIK3C3, CNTNAP5, FOXG1, LYST, RPS23, GPR158, BBS5, MYT1L, SLCO1A2, RALYL, COL25A1, RGS6, DNM3, KSR2, AFF1, GRID2, PLCL2, MAGI2, CLDN11, PMEPA1, CD44, MT-ND3, SCD5, CALD1, MLLT10, CALM3, PLCL1, SGCD, ZNF804A, FNBP1L, SDK1, GLIS3, SYT1, LRRC4C, CNTNAP2, CTNNA2, SLC40A1, PLPPR1, MT-ATP6, DPYSL3, LRP1B, ROBO1, NEDD4L, ROBO2, CAMK2N1, SP100, ANKRD30BL, ITGB4, PTMA, TENM2, NRG3, SH3PXD2B, GRM8, ABCC1, MOG, QDPR, CD163, NCAM2, SCG5, PCSK6, PEG10, PCP4, CTSH, GUCY1A1, CELF5, TRDN, SFMBT2, PTPRO, RPS27, FOXP2, WWTR1, FUT8, RASSF8, RYR2, RAB10, NAV2, PDZRN3, KCNQ3, NTM, PIK3R1, OSBPL3, COLEC12, ARFGEF3, FNIP2, ST18, MGST1, ZHX3, FRMD4B, ATP1A3, ETNPPL, MAG, NKAIN2, MLPH, ZNF704, CELF2, EPHA7, SRGN, B4GALT1, NALCN, UBE2H, LHCGR, NAV3, CSMD2, OGFRL1, RTN3, GPR37, FRRS1L, GHR, FOSB, TJP1, SNTG1, SLC60A2, HOMER1, KCNK12, TMEM232, FAM171A1, FRMD4A, GASK1B, ARHGAP18, CREB5, ENOX1, FILIP1L, S100A6, CD74, KIF5C, STK33, MED13L, NALF1, DDX5, COL8A1, SORBS2, NKAIN3, NTN1, AP1S2, CACNB4, CDH20, ANO3, TMEM132B, DSCAM, RGS7, NCKAP5, DLGAP1, NCOA1, SRPX2, SERINC5, ADARB2, DAAM2, SH3GL3, SPOCK3, NPAS3, IL1RAPL2, DNAJC6, CNTN4, ARHGAP42, ATP1B1, GPRIN3, PLCB1, PLP1, RBFOX1, UTRN, NR4A3, SRSF7, TRIM9, SRRM4, APLP1, SEMA4D, EPHA3, ELAPOR2, MAP7, MT-CO3, PPP1R1B, FIGN, GRIK1, MOBP, SEMA5A, TEAD1, ASIC2, MARCHF3, SPAG17, FOXN3, REV3L, SERINC1, PLCG2, CAMK2D, PFKFB2, HHIP, HMGA2, KCTD8, SORCS1, PTCHD4, DDR2, PDE1C, MYRIP, RTN4, PSD3, PHACTR1, PTGDS, APBA1, CAMTA1, CHD9, SORL1, UNC79, ERBB4, RGS20, PRKACB, NBEA, HECW1, TMEFF1, UGT8, FBXL16, MT-CO1, KAZN, IL1RAPL1, RGS9, NLGN1, GABRB3, LINGO2, FTH1, C10orf90, GRIN2B, BARD1, CSMD3, HCRTR2, GABRB1, IFI6, PCDH7, SYT11, OPALIN, RYR3, ZNF536, PELI1, SLC2A3, SCN2A, ANKUB1, TNRC6A, SORCS2, NRXN3, COBLL1, PENK, DGKB, SLC9A9, CLDND1, B2M, SFRP4, ECHDC2, RND3, VIM, SST, MKLN1, SYTL5, LRRC7, SHTN1, LSAMP, SPARC, SLC24A2, CAMK2A, WARS1, GALNTL6, SPMIP2, ERMN, AGTPBP1, ANXA1, ANKS1B, HECW2, LRRN1, IDS, LRPAP1, TIAM1, ERBIN, KLHL32, BMP2K, KIRREL3, HS3ST5, ABLIM1, SOX6, SGIP1, MSH2, PIK3C2G, PALLD, TANC1, TMEM200A, GSE1, EHBP1, CD36, GABRG3, ENPP2, GPC6, HS6ST3, NCAM1, FGF14, CSNK1A1, PLCXD3, CTNND2, SEPTIN7, MT-ND1, CABLES1, LPL, RAP1GAP, FAIM2, PHACTR3, RFTN1, DNAH14, NRGN, ADCY5, ST6GALNAC3, ANK2, KCNB2, FOXO3, PDLIM5, LARGE1, VIPR2, CTNNA3, NCAN, DLGAP2, HPCA, MID1, CHST11, SV2C, RIMS2, COL1A2, C6, PDE1B, LANCL1, CCND2, SLAIN1, NRXN1, PHYHIPL, SMYD3, CPA6, CNTN2, KCNAB1, ATP10B, PIK3R3, WSB1, MT-ND2, CHIA, RNF220, TPK1, RANBP3L, SEMA6D, MLIP, GRIP1, ARL15, GABRA4, STMN2, AMER2, GALM, ADGRL3, ALCAM, TRAK1, MT-ND4, STXBP6, USP53, FGD4
Column: mmc2.xlsx-ST1F-Table_S1_Single_Nuclei_RNA_Sequencing_Differentially_Expressed_Transcripts_Cluster_5_Related_to_Figures_1-6_Table_1

Genes (722): ZFYVE16, PPP3CA, MT-CO2, DLG2, PRKCB, ANKS1B, ADCY5, SLC24A3, L3MBTL4, KAT2B, PLAAT1, CPQ, STRN, UBE2E2, LPGAT1, IFI44L, PDZRN4, SYN2, PHACTR1, MAP4, FLRT2, INPP4B, PEX5L, TMEM132C, SLC38A1, MPPED2, SQSTM1, CNTN5, QDPR, FMN1, EPHA6, SLC5A3, NALF1, LPAR1, ADGRL3, BCL2, NRXN3, CHPT1, SVIL, TMEM108, SH3GL3, COBL, SPARCL1, DNAH14, MACROD2, TSPAN7, KCND2, PTPRK, DISC1, NR4A3, TAFA1, CAMK2N1, OSBPL6, PTPRZ1, NTRK3, NSG2, TJP1, HSP90AA1, TMTC1, CABLES1, MOG, NPY, TENM2, NXPH1, PID1, ANKUB1, GOLGA8A, PTPRN2, KCNK12, GALNTL6, RGS7, NGEF, DISP1, CTNNA2, CAMK4, KCTD16, XKR4, CTNNA1, TTC28, GRIK1, THRB, GRIA4, NLGN4X, FRZB, MT-ND5, STMN2, TBC1D5, TMEM232, COL9A1, CLMN, TMEM132D, MT-CO1, TRIM2, BCHE, YAP1, ANK2, FILIP1L, RIMS2, NLGN4Y, GRIP1, NEGR1, AFAP1L2, KCNMB2, SP100, DPP6, DDX24, DCN, FGD4, CHSY3, SLC35F1, RPL13, ASAP1, FKBP5, GRIN1, TNKS, NCALD, NEDD4L, COL8A1, NPAS3, IDS, RUFY3, TRDN, FSTL1, CALM2, CNDP1, SORL1, PKP4, RCAN2, AUTS2, PIK3C2G, OPALIN, ZNF536, FUT8, PHLPP1, FOSB, FGF12, CACNA1A, POU6F2, GPNMB, DSCAM, COL14A1, SERPINE2, KCNB2, TNR, GHR, ATP2B1, GASK1B, RBM47, MMD2, GRID2, COLEC12, MYOF, ELMO1, RND3, CTTNBP2, ATP8A1, TPST1, PCDH11X, CPA6, RTN1, RIMS1, MAP3K5, VIM, EEF1A2, CACNB2, HCRTR2, LHFPL6, SEPTIN7, CORT, NCOA1, USP53, RNF220, SEMA4D, CCK, SLC1A2, NRG1, MSR1, PLCB1, NAV3, EPB41L2, MAP4K5, LNX1, PLPPR1, PARD3B, DSCAML1, TNIK, CSMD2, CSMD1, CSMD3, GNG7, CSRP2, RPLP1, MAMDC2, RAB7A, GRID1, RUNX1T1, ANK3, SLC35F3, NBEA, EHBP1, BRINP3, GRM3, PTMA, APBB2, MOB3B, LRRN1, ARL15, FRMPD4, MGST1, ASIC2, MT-ATP6, COBLL1, FXYD6, C3orf70, LSAMP, ARPP21, ANKRD30BL, DLGAP2, HS6ST3, SMOC1, LRRC7, RALYL, RASGEF1B, ARHGAP15, LRRTM4, OTUD7A, RAPGEF4, GRIK2, RAB10, PTPRT, KCNIP4, AHCYL2, OGFRL1, CLDN11, HOMER1, ADGRV1, C8orf34, MAP7, ADARB2, SLC24A2, NETO2, HS3ST3A1, CA10, CDH10, CSPG5, SFRP4, FNIP2, GLIS3, AMER2, SRPX2, NOVA1, ADD3, SNAP25, APOD, SAMD3, TPK1, SYT1, CAMK2D, ANO4, OSBPL8, MGAT4C, ARHGEF3, PDGFRA, EGR1, CALM3, CD163, TNK2, ROBO2, MEIS2, SGK1, DCLK1, SORCS1, PARD3, VPS13B, SST, XYLT1, CNTN2, LRMDA, TRIM9, DMD, BCAS1, GOLGA4, CNTNAP4, IFI27, ACADSB, MARCHF1, SELENOW, MID1, PDZD2, COL25A1, ANO3, CTNND2, PFKFB2, EPN2, TNS3, CNTNAP2, CHIA, PLCL1, KCNQ5, GNAL, MARCKSL1, SRGN, HS3ST5, COL1A2, AGAP1, LHFPL3, PLCL2, CNTN4, SLAIN1, GRM5, CDH20, ADAMTS17, ST18, PDE10A, IMMP2L, FRMD4A, ZBTB16, PAM, ACSS3, NETO1, RFX3, SUSD4, PLD1, PDZRN3, CERCAM, LYST, SHROOM4, CNTNAP5, ZNF804B, CACNA2D3, C10orf90, PLLP, FBXO32, CDH8, C1orf21, CARMIL1, EGFR, SMYD3, SPOCK3, MDGA2, PPP2R2C, DDX5, MT-ND3, PHACTR3, ARHGAP24, PTK2, OLIG1, DNM3, KLHL32, RNF144A, FAM171A1, PDE4B, WARS1, LGR5, MSI2, ELOVL5, ZEB1, ATOSA, BRINP1, TRPM3, RAPGEF5, PCDH15, MT-ND2, HHIP, BICD1, DOCK9, FRMD4B, ATP1B1, MT3, TMEM200A, KIF26B, SORBS1, NAV1, KIF13A, FGF14, FTH1, PXK, GPR88, SOX6, RTN4, CLVS1, ERBB4, RPS27, ARHGAP18, PIK3R1, ARFGEF3, ENPP2, BMP2K, GCNT1, ASPH, MOBP, ST8SIA3, FIGN, CDH13, MSH2, MBNL1, TIMP3, AKAP13, DCC, EEF1A1, VCAN, AGBL4, NALCN, DNAAF9, NPNT, PTPN5, TNRC6A, PLCG2, RPL34, NEBL, RASAL2, SOX5, SPECC1, ZEB2, NTM, RNF19A, GLRB, GABRB3, TF, MLPH, GPC5, CFLAR, RBM6, ARPP19, LUZP2, STK33, LRRC4C, MAML2, TMEFF1, PPP1R16B, CXADR, SLC2A13, LRRTM3, THY1, SGIP1, THSD7A, HPCA, CNR1, FUT9, SSBP2, CD44, EMP1, CREB5, C6, SPOCK1, AKAP6, ZSWIM6, PTN, VMP1, RYR3, FRYL, SLC22A17, PRDM1, DOK6, RHOBTB3, SLC1A1, NRXN1, SV2C, MKLN1, TMEM163, QKI, MTURN, SLC12A2, HMGA2, HIP1R, EVA1C, KCNAB1, PLP1, MYT1L, SIK3, SERINC5, KSR2, JAZF1, ABLIM1, FOXG1, RANBP3L, SLIT2, PELI1, PSAP, SORBS2, CNKSR2, SCN2A, MMP16, CACNG4, SULF1, AP1S2, NFAT5, TMEM132B, CALCRL, ALCAM, OPCML, KIRREL3, IQCJ-SCHIP1, ABHD2, HECW2, SLC38A11, ANXA2, TAFA2, DOCK7, AFF1, PDE8A, EXOC4, CALM1, ITGB4, CCND2, DNAH9, DKK3, NRGN, ZNF462, CLDND1, NIBAN1, MT-CO3, SEZ6L, RIT2, CALN1, SLC14A2, PI15, FRAS1, SHISA9, CAMK2B, NCAM2, NAMPT, SYNDIG1L, PLCXD3, ZRANB2, PRUNE2, CACNA2D1, GPR158, ZNF704, SAT1, DGKI, MBP, CTSH, FOXO1, GUCY1A2, FHIT, CASK, RTN3, ST6GALNAC3, SIL1, SLN, DOCK10, FOS, TIPARP, PCP4, PRICKLE2, ATP10B, ZBTB20, UNC5C, PPP1R14A, PTCHD4, WWTR1, RGS6, RBPMS, ENOX1, CLU, GRM7, GRIK4, CFAP54, PDE4D, ATCAY, ANXA1, S100B, ABI3BP, SPMIP2, CACNA1E, KIF5C, NCDN, SHROOM3, RARB, LRP1B, NMNAT2, ERBIN, ILDR2, BARD1, ATF3, ADGRB3, FNDC3B, SNTG1, GPR17, DLGAP1, DNER, SDC3, CD74, RBFOX1, SLC8A3, MT-CYB, KCNMA1, CTNNA3, OXR1, KCNIP1, AK5, KCNT2, NKAIN2, HLA-DRA, GLRX, RGL1, B2M, CACNB4, MLIP, CDH18, DAB1, SETBP1, COL11A1, TTLL7, CHN1, MT2A, NLGN1, CD36, BCAN, APBA1, PPP1R1B, ADAMTSL1, ECHDC2, TLE4, MAGI2, RERGL, PIP4K2A, PTPRO, BNC2, FOXO3, ROBO1, ZNF385D, CHST11, SPAG17, ALK, GALNT13, IGFBP7, APP, MT-ND4L, DGKB, TIAM1, RNF150, ARHGAP42, FA2H, CNTN1, UTRN, NFIA, GPC6, CA8, HIPK2, HECW1, PEG3, BCL11B, STRIP2, RYR2, SPARC, ZNF385B, PLXDC2, SFMBT2, LHCGR, IQGAP1, MEGF11, DPYD, MT-ND1, NAV2, NCAM1, SCD5, IFI6, UGT8, EYA4, MCTP1, CKB, NUMB, CLASP2, PLPP1, EPHA3, RPL32, NRG3, EDIL3, LARGE1, SYT16, MACF1, RGS7BP, SYT11, TAC1, KCTD8, PPP1R9A, GRIA2, PALLD, OPHN1, PTEN, PEAK1, GREB1L, ZHX3, GRIN2B, DLG1, PCDH9, PRICKLE1, NTNG1, VIPR2, DPP10, RORA, MTMR7, MAP2, FBXL16, MT-ND4, RFTN1, CDH11, GABRB1, MYRIP, DDR2, KCNQ3, PENK, EFNA5, CPLX2, PTPRD, CHD7, KHDRBS3, UNC79, LPP, ZNF804A, PSD3, SULF2, ATP2B2, SLCO1A2, CADM2, ULK4, FRY, PIK3C3, IL1RAPL1, CNP
Column: mmc2.xlsx-ST1G-Table_S1_Single_Nuclei_RNA_Sequencing_Differentially_Expressed_Transcripts_Cluster_6_Related_to_Figures_1-6_Table_1

Genes (651): CTNND2, COBLL1, EPM2A, ENOX1, SMYD3, SLC60A2, OXR1, ARHGAP24, ARHGAP15, KCNMA1, COL14A1, IFI6, ADCY2, MT-ND5, FOXG1, MT-ND4L, SRGN, DCLK2, MT-ND2, NRGN, ALDH1A1, KCTD8, GRIK2, GAB2, PTCHD4, SLC14A2, RBM47, PELI1, STXBP5L, ETNPPL, GABBR1, NTRK2, TCF7L2, EVA1C, RBMS3, GFAP, C6, FAM184A, PSD2, PPP1R9A, PDE4D, SLC6A1, GABRA4, TSPAN7, KCND2, DRC11, NRXN1, SETBP1, CCDC88A, FILIP1L, SRSF7, ABCA1, SPON1, CDH12, DTNA, ALDH1L1, GRM3, KLF12, APC2, COL1A2, PPP2R2C, OPHN1, ERC2, WSB1, VIPR2, CSPG5, CHST11, GRIN1, SLC1A4, FSTL1, MYO10, TNKS, ARHGEF4, CNR1, DPYD, RAB10, MT-CYB, EHBP1, ERBB4, MTSS2, ATP2B2, MOBP, IMMP2L, ZNF98, ATP1A2, SHISA6, RGS20, CSGALNACT1, DST, FNIP2, PIK3R1, GPR88, CSMD1, QKI, A2M, MEF2A, ENTREP1, SMARCA2, PCP4, RPS6KA2, DOCK5, SQSTM1, RANBP3L, PREX2, COL5A3, RBFOX1, GNAQ, NAMPT, RERG, EFEMP1, S100B, CHSY3, PFKFB3, TENM3, ZHX2, TTLL7, PENK, DLGAP1, MSR1, SPARC, GRIA1, FGF13, MACF1, SDK1, TMEM132C, AGT, CDH4, GABRG1, PDE3A, EYA1, WDR49, MGAT4C, MT-ATP6, NLK, HLA-DRA, AFF2, PRKCB, SLC25A18, GLUD1, VIM, AUTS2, ADAMTS17, SORBS1, ZNF385B, FBXL16, ARHGAP42, TANC1, SLC8A1, ANK2, TMEFF2, TSC22D4, SYT1, PALM, HSP90AA1, AKAP6, NEDD4L, NPNT, CRB1, RERGL, DISP1, ARPP21, CTNNA3, RUNX2, ASAP1, KCNIP4, MSH2, GASK1B, CAMK2N1, USP53, PAM, ESRRG, THY1, TANC2, ATP2B1, APC, PRUNE2, ARNT2, HIF3A, PLCXD3, SNTB1, PLPP1, NKAIN2, NCDN, TMTC1, FIGN, NEBL, RYR2, PDE10A, TGFBR2, GALNT13, TAC1, MLPH, ATRNL1, CPE, GRID2, TPD52L1, NR4A3, ACTN1, SERPINE2, CAMK4, ZFHX4, PIK3C3, PFKP, IFI44L, DIP2B, ANOS1, MT-ND4, CD38, GPC6, PRICKLE2, GCNT1, FGF1, NCAN, NLGN1, JARID2, TNC, NPL, THSD7A, DNAH14, PTGDS, CDH10, DCC, GPAM, NLGN4X, CSRP2, ID4, FLRT2, GINS3, EGR1, GLRX, GNAL, SLC24A2, DAAM2, SOX5, AKAP13, PIK3C2A, CAMK2B, TIMP2, MYOF, CHRDL1, MFAP3L, PON2, SPARCL1, MDGA2, ABI1, PIK3C2G, BRINP1, SSBP2, SP100, BRINP3, SPIDR, CAMK2G, B2M, DNAH7, CACNA1D, FRMPD2, CALM3, CNKSR2, CAMK2D, GNAO1, GRAMD1C, DLG2, KCNK12, HDAC9, CP, ABLIM1, SGIP1, ZEB2, ASB3, VPS13B, ITPR2, NFIA, FHIT, CD74, PLCB1, AOPEP, EDNRB, MARCHF1, CECR2, AHCYL1, CFLAR, LRRC3B, ANKRD44, ACSS1, DKK3, COLEC12, GRAMD2B, ATP1B1, CCK, GLI3, MGLL, RAPGEF3, RGS7, MAN2A1, SYT14, PAMR1, LGI1, RBMS1, RNF19A, NALCN, NIBAN2, MAMDC2, LAMA1, MAPK10, AMER2, LPP, SLC14A1, PTN, VMP1, CNTN3, CALM1, KALRN, ABCA8, NALF1, LRRC7, ROBO1, GRIN2B, NKAIN3, CDH20, BCAN, NCAM1, SGCZ, LGR5, TTYH1, PRKCA, CALD1, ARPP19, TXNIP, ARHGEF10, SFRP4, SLC9A9, ADGRA3, MT-CO2, KIAA0930, KLHL32, CACNA2D1, PDE4B, MAML2, SLC25A48, GABRB1, CDH11, ZFPM2, ASTN1, SIL1, COL8A1, ADGRV1, NSG2, GRIA3, HMGCLL1, NTN1, RASAL2, CALM2, NIBAN1, SNCAIP, PLEKHA5, EPHA6, GPM6A, FGFR3, RALYL, RABGAP1L, PPP1R1B, SIK3, CADM1, THRB, ITPKB, CLU, CEP85L, ALDH7A1, SLC35F3, STXBP5, RORB, CABLES1, GNA14, L3MBTL4, PARD3B, SLC5A3, SVIL, FMNL2, IQCJ-SCHIP1, KAZN, ROBO2, RHOBTB3, LRMDA, CDH18, SORCS3, SLC35F1, TRIM9, FARP1, LHCGR, TRPS1, ALDOC, PTPRJ, KNDC1, CNTN5, CALN1, PCSK5, SLC44A5, FRMD5, DOCK4, ADCY8, CHPT1, DPP6, ADGRB3, CD36, SLCO1C1, LMO3, FSTL5, ABR, AQP4, BARD1, MMD2, ANO3, PRDM1, ITPR1, EYA2, PLCH1, CARMIL1, CTNNA2, TPK1, ANKS1B, ACSL6, TIPARP, PTPRD, MT-ND1, SYNE1, ERBIN, SAMD3, PSD3, MEIKIN, RYR3, SEMA5A, GABRA2, CACNA2D3, NAV2, PDE1C, RFX4, MYRIP, MBNL1, UTRN, C8orf34, GALNT10, SPOCK3, LRIG3, BAALC, NTRK3, DPP10, FRMD4A, SASH1, ATOSA, SYNE2, LRP1B, LGR4, ADAMTSL1, TPST1, TMEM132B, ZNRF3, TENM2, TCF12, PLPP3, LIMCH1, OLFM2, KIAA1217, PITPNC1, MSI2, RTN4, CNTN1, LYST, CA8, MT-CO3, PDE7B, DNER, NCKAP5, ANKFN1, PALM2AKAP2, BICD1, GRID1, ANKUB1, SST, ST6GAL2, MT3, AP1S2, ALK, ITM2C, RND3, ARHGAP18, ABCD2, IRAG1, NRG3, ALCAM, RAB7A, LSAMP, KIAA0319, CST3, S100A6, LCNL1, LAMA2, EPHA3, SLC1A2, EEA1, CACHD1, C2orf72, SLC1A3, GJA1, CNTNAP2, IQGAP1, FRZB, MLIP, BMPR1B, ANXA2, PI15, PPFIA2, HLA-A, GHR, GPNMB, CAMTA1, FBXL7, CDHR3, ATP1B2, MAGI2, TMEM200A, SLC44A1, MED12L, SLC15A2, TTN, F3, MAST4, PHLPP1, SPMIP2, CCSER1, ARHGAP5, LIFR, LRRTM4, SLC39A11, APOE, FKBP5, NRXN3, CACNA1A, STON2, EMP1, DOCK7, SSH2, OPCML, TRIO, MBP, GALNT17, TBC1D5, RORA, WWC1, PSAP, FAT3, GRIA2, ST18, DAPK1, ANXA1, PRKG1, ZBTB20, FUT9, ANTXR1, ATP13A4, ASAP2, DDX5, PLCG2, SFXN5, GREB1L, ST8SIA3, HMGA2, STXBP6, BBS5, NDRG2, LRRC4C, KCNIP1, GUCY1A2, MT-CO1, ARHGEF26, DDAH1, DNAH9, SERINC5, JAZF1, NCAM2, MT-ND3, CD163, HPCA, SNTA1, DGKB, SIRPA, ARHGEF3, SH3D19, OAF, FMN2, GPC5, SPRED1, ARFGEF1, ARL15, PTH2R, PTPRZ1, SLN, SLIT2, WIF1, KIF1B, PTEN, DCLK1, PEG3, PCDH9, MBNL2, SCD5, NPAS3, PLP1, CHIA, STUM, CCND2, PIK3R3, SCN1A, OSBPL8, HS3ST3A1, AHCYL2, TRPM3, NHSL1, SYT11, SLIT1, PHF21B, RFTN1, ADGRL3, CADM2, ARHGAP10, SLC38A11, ZNF385D, MFGE8, IL1RAPL1, CPA6, SDC4, ACSBG1, HPSE2, FAM171A1, PLXDC2, NTM, FBXO32, PHACTR1, ZBTB16, ASTN2, GALNT16, EXOC4, INPP4B, SLC2A3, RGMA, LRIG1, ATF3, PHACTR3, CKB, SLC4A4, WARS1, DDX10
Column: mmc2.xlsx-ST1H-Table_S1_Single_Nuclei_RNA_Sequencing_Differentially_Expressed_Transcripts_Cluster_7_Related_to_Figures_1-6_Table_1

Genes (744): ATP2B2, FTH1, ATP1B1, SLC14A2, PLEKHA5, MT-ND4, ZNF385D, DLC1, PDE10A, STON2, NRGN, SLC5A3, EPHA3, HS3ST5, CDH11, PAM, OXR1, EEA1, THY1, IRAG1, GRID1, ARHGAP24, SST, PRUNE2, HPCA, DLG1, DIP2B, UCHL1, SYNDIG1L, EDNRB, NIBAN2, KIRREL3, SNTG1, EDIL3, HSP90AB1, ABCC1, CTNNA1, PCDH7, ST6GALNAC3, GRM3, ZSWIM6, BCAS1, ATP1A2, PTMA, AKAP13, MLLT10, MDGA2, CTNNA3, SLC1A4, FRMD5, NKAIN2, SOX6, IFI27, ARHGAP6, CDH20, SGCD, SORCS3, TENM1, LDLRAD4, PDE7B, LHFPL3, SYP, CAP2, ADGRB3, PAG1, PDE3A, CBFB, HMGA2, SLC44A1, LSS, UST, PEG3, RIGI, FAM171A1, EFEMP1, ZFPM2, SERINC1, PPP1R1C, DSCAML1, RERGL, KIF5C, COL5A3, CDH12, DDAH1, SAMD3, GREB1L, RGS6, IFI44L, PDE1C, TENM3, CALN1, ATRNL1, SLC60A2, SPARC, FAIM2, MOBP, MT-ND2, SP100, EPB41L2, TRPS1, SLC44A5, CAMK2G, TMEM200A, ACADSB, ADAMTSL1, NCAM1, CAMK2N1, PPP2R2C, TUBA1B, MMD2, NTM, NBEA, SCD5, CALM3, CKB, B2M, STMN2, THSD7A, MAP1B, DPYSL3, GAP43, KCNK12, PRICKLE2, MT-CO1, KCNH8, SPON1, NIBAN1, NALF1, APOE, UGT8, APP, LGR5, TTYH1, RC3H1, LHCGR, TCF12, CLU, SCN2A, LPL, NALCN, SHOC1, SPRED1, RGS7, TNKS, ATP2A2, TMTC1, RERG, DGKB, FLRT2, PHACTR3, DGKI, PTCHD4, SLC35F3, AQP4, CST3, IDS, VGF, PRNP, OLFM2, AMER2, ENOX1, NTN1, EXOC4, RAP1GAP, GRIA4, GPC5, CACNB4, GNPTAB, C1orf21, ANK3, SSBP2, LRRTM3, ROBO2, ST8SIA3, RASAL2, NEBL, KCNMA1, PRKG1, PEX5L, SPMIP2, SERPINE2, VPS13B, ZNF536, CD36, EPHA6, ADAMTS17, SPTLC3, MAP7, KCND2, DOCK4, FOXG1, STXBP6, RGS20, CNP, RAB7A, EPSTI1, FOSB, PDZD2, RPS23, RTN1, FBXL16, SORBS1, LDLR, CCDC88A, TAC1, CPLX1, CNKSR2, TTC28, SVIL, ACSL6, SYNE2, PCP4, CACNA1A, CHPT1, CADM1, NSG2, LRIG3, APBA2, RHBDL2, GNAL, CHSY3, PTN, ATP1B2, PLCB1, MT-CO3, IQCJ-SCHIP1, COL25A1, NKAIN3, ACSS1, GAD2, MAP3K5, UQCRB, CALY, TBC1D5, RTN3, OPCML, PTPRK, CSNK1A1, WRN, SLC1A2, RYR2, GALNT10, GNA14, SCN1A, TPK1, TRIM22, ATP8B1, GRIA3, FAT3, FBXL7, MAPK10, KALRN, HLA-A, ANKS1B, ELMO1, DDX5, RHOBTB3, RNF150, RND3, ARHGEF3, ATP1A3, NDRG2, TPD52L1, NKTR, GPNMB, GSE1, COL1A2, GUCY1A2, OSBPL8, MGAT4C, SDCCAG8, SLC9A9, DLGAP1, FRZB, BRINP3, DST, TSPAN8, JAZF1, FAP, ROBO1, ABCB11, SORCS1, PRDM1, SEMA5A, ADGRA3, PSAP, DNAH7, CHRNA7, NRCAM, GHR, ADCY5, ITPR1, SLC6A1, ARHGAP18, SIL1, GRIN2B, SLN, LRRC7, TNIK, DNM3, COL14A1, NPNT, CCSER1, DCC, IQGAP1, KCNIP1, ARPP21, PIK3R1, MARCHF1, NDRG4, PIK3C3, OPHN1, GINS3, CADM2, ARFGEF1, ADGRV1, PCDH9, CEP85L, CALD1, PLCXD3, BCKDHB, GRM5, ZNF385B, PTPRM, SCOC, TLE4, PLXDC2, FUT9, PTGDS, KIAA1217, GCNT1, SLC14A1, VIM, CELF2, SLC1A3, C8orf34, RNF19A, C6, NAV2, ELOVL5, ABCD2, SNAP25, MYRIP, LPP, ARPP19, DPP10, STXBP5, ZNF589, CACNA1D, ANO4, FRMD4B, DNAH14, SYT16, NLGN4X, LGI1, DOCK10, CALM2, SASH1, DDX10, BARD1, RALYL, CACHD1, GPR88, FMNL2, NHSL1, GNAQ, CNTN1, COXFA4, PLP1, DISP1, LRP1B, RIMS1, CSPG5, FMN2, REV3L, PPP3CA, SLIT2, NSF, WARS1, RPLP1, TIPARP, BICD1, NTRK3, MLPH, MT-ND1, ERBIN, QKI, SIK3, SMYD3, MT-ATP6, ADD3, HPSE2, RPS18, ZBTB20, DCN, MDM2, NLK, LRFN5, ATF3, BMPR1B, GABBR1, GABRA3, NRG2, CCND2, UBE2E1, ESRRG, CNTNAP2, RGMA, MBP, WIF1, TPST1, NETO1, NEFL, CTNND2, ZFHX4, SEPTIN7, SPARCL1, PLCL1, RPS27A, NRXN1, SGCZ, MT-ND4L, C1QTNF4, CACNA2D1, SPECC1, SETBP1, CDH10, HMGCS1, MSH2, PLPPR1, TASP1, ARHGAP28, DPYD, ANK2, ANXA2, KCNQ5, TSHZ2, KCTD8, STXBP5L, TRIM9, GRID2, PTEN, ABCA8, ZNF98, DPP6, PDE4D, FRMD4A, CSGALNACT1, ARHGAP10, CNTNAP4, CHN1, CPA6, FNIP2, NCOA1, CABLES1, SUPT3H, KIAA0930, CSMD3, MSR1, ASTN2, ATP2B1, IFI44, WSB1, PFKFB2, ASAP1, FUS, MED12L, OAF, PIK3R3, GOLGA4, DDX24, APOC1, GRIN1, RPS28, SYNE1, SGIP1, GLIS3, CARMIL1, MAP2, MACF1, NGEF, UBE2H, CTSH, UTRN, ADGRL3, HS3ST3A1, FIGN, FILIP1, KCNC2, GRM7, RUFY3, IMMP2L, FSTL1, TMEM132B, IL1RAPL1, ARL15, ST18, SLC2A3, SPOCK3, MT2A, NRG1, TUBB2A, IGSF11, GLI3, CSMD1, CACNA2D3, MT-ND5, TENM2, LYST, FOXP1, RAPGEF5, PHLPP1, ANO3, CCK, B4GALT1, FGF14, MTURN, CAMK4, RORA, FUT8, RBM6, NAV3, HIF3A, SLC25A48, RAB10, S100B, RORB, ANKUB1, DLG2, MAML2, SRSF7, SLCO1C1, AKAP6, VIPR2, SLC4A4, PPP1R1B, PENK, GABRB1, WWC1, LRRTM4, CHIA, ITGB4, PDE5A, CD38, SYT11, AMBRA1, SPIDR, OTUD7A, SYT14, ZBTB16, ANKFN1, SERINC5, CDHR3, FILIP1L, UNC5C, GABRA2, KCNAB1, RPL26, NTRK2, CAMK1D, NCAM2, DRC11, HCRTR2, CAMK2B, FSTL5, ACSBG1, ENPP2, EYA1, ADARB2, TMEM132C, PIK3C2G, MRPS6, ATP1A1, TMEM135, ABI3BP, LRRFIP2, C3orf70, ARFGEF3, CNTN3, MAP3K20, RABGAP1L, ALDH1A1, NPAS3, CSRP2, TKT, SRPX2, PRKCB, NCDN, ETNPPL, CACNB2, LIFR, FBXO32, ARNT2, CDH18, MAMDC2, HSP90AA1, DNAAF9, RPS6KA2, GLUD1, NEFM, SLC24A2, PTH2R, NCKAP5, SLC40A1, AOPEP, LRRC4C, MMRN1, LRRC3B, SLC38A11, KLHL32, PI15, FRMPD4, RBMS3, APC, MYT1L, DIP2C, PREX2, CNR1, ELN, DDR2, AEBP1, ATOSA, NLGN1, TANC2, SYT1, RTN4, RPL34, EGFR, MCTP1, MBD5, AP1S2, PBX3, SLC38A1, KCNQ3, FGF13, MT3, FKBP5, MYOF, ATP13A4, SRSF11, EHBP1, STRIP2, EEF1A2, CALM1, FGF1, KIAA0319, PDE4B, TXNIP, ALCAM, GASK1B, MLIP, ASAP2, RBM47, MACROD2, NPL, PLPP1, PTPN5, AUTS2, CAMK2D, COBLL1, LMO4, ANXA1, PTPRZ1, IFI6, GPM6A, STK33, CAMTA1, PSD2, FHIT, RGL1, GLRX, DKK3, TIMP3, MAP2K5, GRIA2, TANC1, GABRE, MAGI2, SLC8A1, SQSTM1, PTPRD, ERBB4, AFF2, DTNA, SFRP4, PSD3, ZRANB2, COL8A1, INPP4B, LPAR1, CECR2, SFXN5, GABRA4, DLGAP2, RYR3, MT-CYB, ARHGAP42, SLCO5A1, MT-CO2, GPC6, PCSK5, NEDD4L, CHRDL1, L3MBTL4, PALLD, COLEC12, C2orf72, CNBD1, DAAM2, SH3GL3, THRB, NCAN, BCL11B, CNTN5, TRIO, STRADB, HS6ST3, DCLK1, PTPRN2, BAALC, SHISA9, LRMDA, USP53, EVA1C, MEIKIN, CCDC85A, PKP4, MT-ND3, ANOS1, FGFR3, PTPRG, RIMS2, PITPNC1, PELI1, GNG7, TF, CFLAR, DNER, RPS27, FGF12, PHACTR1, STAT2, SHISA6, MX1
Column: mmc2.xlsx-ST1I-Table_S1_Single_Nuclei_RNA_Sequencing_Differentially_Expressed_Transcripts_Cluster_8_Related_to_Figures_1-6_Table_1

Paper: PMC12455011 (part 2 of 4)
